Paper: PMC4522044
Source: Rummagene, which extracts columns of genes from supplementary tables. Genes are given as human symbols even where the study used another organism, and not in the table's order.

Column: v1.xml-Table_2-Gene
Genes (11): CDKN2A, BRCA2, PALB2, PMS2, MLH1, ATM, SPINK1, MSH2, MSH6, PRSS1, BRCA1
